Paper: PMC4754912
Source: Rummagene, which extracts columns of genes from supplementary tables. Genes are given as human symbols even where the study used another organism, and not in the table's order.

Column: 12864_2016_Article_2418.nxml--HGNC
Caption: toll-like receptor downstream signalling were slightly (but significantly) reduced in the same group. Table **5**  List of selected transcripts significantly modulated in the HK of fish injected with poly(I:C) and dependant on prior feeding regime. The selection was based on the results of the GO analysis (Fig. 7)IFNGGBP1TNFRSF6BMAVSTIMP3TLR3SRINR2F2LITAFSTAT1BCL3SSC5DCASP3IRF2RIPK2PSMA6CD40ECT2PSMB1CCND1TAB2TTKTJP1SLC44A2FN1HIF1ARAC1NFKBIAHCKHDAC3MAPKAARRB2CEBPBCD55DUSP6SQSTM1ATF1HMOX1
Genes (37): ARRB2, ATF1, BCL3, CASP3, CCND1, CD40, CD55, CEBPB, DUSP6, ECT2, FN1, GBP1, HCK, HDAC3, HIF1A, HMOX1, IFNG, IRF2, LITAF, MAVS, NFKBIA, NR2F2, PSMA6, PSMB1, RAC1, RIPK2, SLC44A2, SQSTM1, SRI, SSC5D, STAT1, TAB2, TIMP3, TJP1, TLR3, TNFRSF6B, TTK
